Paper: PMC12703044
Gene lists read by software from the paper's tables and supplementary files (Rummagene). Names were converted to human gene symbols, whatever the organism studied; row order is not kept.

Column: JCMM-29-e70981.nxml-TABLE_1-Target_gene
Genes (5): MMP3 GAPDH ADAMTS4 MMP13 ADAMTS5
